Paper: PMC5680368
Gene lists read by software from the paper's tables and supplementary files (Rummagene). Names were converted to human gene symbols, whatever the organism studied; row order is not kept.

Column: 335_2017_Article_9718.nxml--Gene_symbol
Caption: 0.05 in IPs from cells expressing V5-OSTF1 compared to vector control (Fig. 10a; Table **2**)  Table showing the identity, function, disease association, fold enrichment and p value of proteins identified as co-immunoprecipitating with V5-OSTF1 from HEK293 cellsOSTF1MYO1ESLU7AP3D1ACIN1GTPBP4TOP2BDNTTIP2SCAF11SNIP1UPF3BFAM98BPAK1IP1SS18YTHDC1RNPS1FTSJ3FIP1L1
Genes (18): UPF3B, YTHDC1, GTPBP4, TSLIG3B, SLU7, MYO1E, AP3D1, FTSJ3, DNTTIP2, TOP2B, PAK1IP1, SNIP1, ACIN1, FIP1L1, SS18, SCAF11, OSTF1, RNPS1
